Paper: PMC3589879
Gene lists read by software from the paper's tables and supplementary files (Rummagene). Names were converted to human gene symbols, whatever the organism studied; row order is not kept.

Column: hepatmon-13-01-6192.nxml--Symbol
Caption: these, seven genes were up regulated (Table 3) and nine genes were down regulated (**Table 4**)  Information for the Nine Down-Regulated Genes (< 2-Fold Increase) in HCC Tissues Compared to Their Matched TissuesPYGO2SHFM3APC2FOSL1NKD1NKD2PPP2CATLE4WNT10A
Genes (9): APC2, FBXW4, FOSL1, NKD1, NKD2, PPP2CA, PYGO2, TLE4, WNT10A
